Paper: PMC11245621
Gene lists read by software from the paper's tables and supplementary files (Rummagene). Names were converted to human gene symbols, whatever the organism studied; row order is not kept.

Column: 41467_2024_49989_MOESM4_ESM.xlsx-Figure_1b-Unnamed_1
Genes (19): CXCL5 CCL14 TFRC CXCL10 CCL21 CCL28 CXCL17 CCL1 PPBP CXCL1 MDK CCL22 CXCL11 CXCL16 CCL17 PF4 CCL26 CX3CL1 IL6ST
